Paper: PMC3572687
Source: Rummagene, which extracts columns of genes from supplementary tables. Genes are given as human symbols even where the study used another organism, and not in the table's order.

Column: JL2013-283486.pdf-4-Gene; JL2013-283486.nxml--Gene
Caption: livers 28 hr after LPS injection, and this downregulation was not dependent on SAA (**Table 1**)  Hepatic gene expression levels in control and LPS-treated micePBSSR-BICyp7A1ABCA1ABCG1ABCG5ABCG8ABCB11
Genes (6): ABCA1 ABCB11 ABCG1 ABCG5 ABCG8 SCARB1
